Paper: PMC9977313
Gene lists read by software from the paper's tables and supplementary files (Rummagene). Names were converted to human gene symbols, whatever the organism studied; row order is not kept.

Column: jciinsight-8-150368-s052.xlsx-Sheet1-Gene_ID
Caption: Supplemental table 5
Genes (646): FAM168A, ESYT3, TMPO, AGPAT4, DIDO1, CIC, RAP1GAP2, SLC39A10, KLHL31, PRUNE2, COL4A6, WDR36, CTH, PSMG4, DUSP1, FGR, KCNJ14, CETP, UBE2J1, BSDC1, FAM76B, SEMA3E, SLC38A2, IL12RB1, MCM7, MAVS, H2AZ1, PLA2G3, RDH13, SAMD4A, MEF2D, SEMA6C, PTGS2, ZBTB39, SAMD12, ABCB6, NBAS, ENTREP3, GPR135, TWSG1, ZEB1, TMEM132E, KIAA1143, APOE, SUMF2, ADCY4, VANGL2, SPCS3, CEP164, SIGLEC16, BCL9L, LTB4R, PPIP5K2, RPL22, RUBCN, SRSF7, IRF6, SLC13A3, NLGN3, ZNF589, TATDN3, DOT1L, APOBEC3B, FGD5, FPR3, MTCL2, FAM171A1, ACSL1, OGFRL1, TMED7, BCORL1, SEL1L3, LRRC8E, GRIK4, TBK1, KIAA0513, TNK2, SPX, STX3, SAMD4B, CLEC9A, EPHB4, ZXDC, ZHX2, GLUL, FSTL1, HERPUD1, HSPA1B, HNRNPH1, GLIS3, TMPRSS4, ABCC1, VAT1, SPTBN4, CALU, TRIM9, TMEM154, TMEM107, ZFHX2, FOXL2NB, ZNF592, ARHGEF6, RBMS2, SDSL, POU6F2, SOX4, VAV3, EHD3, ARHGAP42, NCALD, GLP1R, TET3, CCT6A, FBRS, OPHN1, CTBS, ANTXR1, KCNQ4, HCFC1, POLR2A, APOL1, LAT2, SUGCT, SPIRE1, PROSER2, LRRN2, NEK7, RIPOR2, MYLK, CDC6, SLC5A10, GADD45B, KLHDC7B, ID2, LGALS1, MBD6, MGAT4A, ERAP1, MRAP2, FOSB, UNC5B, CNST, FCGR1A, PPP1R35, TMED5, EEF1E1, PRSS57, LSM8, HLA-C, MECP2, CAPZA1, TENT5A, ITGB1, BSG, DHDH, INTS3, VASH1, MTHFD2, ZNF562, ST3GAL4, DENND5B, STING1, PDE4B, EIF4E3, ATP6V0A2, LY6G6F, ANKDD1A, GGCT, HLA-B, FSCN1, CLINT1, NINL, GBP2, TMEM108, SIK3, TM6SF1, PPP2R3A, FABP6, CD84, POMC, SLC25A30, HAT1, UGCG, TNFRSF4, CLDN10, WNT11, BTG1, TGFB2, DUSP6, D2HGDH, C1D, ASNS, GRWD1, CXCL8, CHMP3, ICAM5, MED12, NELL2, ZNF385B, CACNB4, CR1L, DUSP2, MPP7, RSL24D1, MOBP, ASIC1, CDK2, SSBP2, GABRA6, NPHP1, ZCCHC10, NCAM2, B3GNT5, ANGEL1, EPHX2, ADAM11, MCL1, COTL1, RHOB, ERP29, TMEM41B, SLC27A3, RPL3L, NRROS, EPHB1, ZMYM3, PPM1L, TMEM40, C3, FOS, TTC8, ALDH2, POGK, TPSB2, SIGLEC11, PTPRF, RHBDL3, ZMIZ1, ATP7B, TWF1, SACK1G, SAT1, AP1S2, NARS1, NHSL3, RAET1E, CDKN2AIP, XBP1, ATP11A, KCNAB2, CDADC1, SHANK3, ARHGAP45, ZNF277, BROX, LIPC, ZYX, PLCB2, HSPA5, VRK1, ZNF572, ENG, TMEM150C, MANEA, IGF2BP3, PRKACA, KCNN3, MEX3A, NFIX, ACTR3, AGO1, EPHA7, VPS29, PAQR8, TNFRSF25, LYST, P2RX1, GRID1, APBB1IP, HBA2, DOK6, RHCE, ELAPOR2, HIGD1A, STK38L, ABHD2, H3-3B, AKAP12, FCHO1, MARK1, RPS6KA5, BCAT2, XXYLT1, CAVIN1, ADISSP, SUFU, CXCR5, SERPING1, DERA, ZNF829, TRMT9B, HLA-DRA, ANXA7, ATRNL1, FARSA, MAP1B, DHX34, RYR3, RUNX1, RBMS1, GSTK1, ITGAL, RRM2B, SSH2, LAMA5, ESYT2, SOX12, KMT2D, TMSB4X, INKA2, ZNF574, CAP1, MFHAS1, IL18RAP, SATB1, HDAC7, FAM78A, PEAR1, CHST2, LRRC28, PIGK, URB1, TSPAN14, GRAMD2B, PDXDC1, RIOX2, TMOD1, OSM, ADCY7, B3GNT7, CCDC88B, STK17A, DCLRE1A, TUBB4A, ITGB2, VWF, TMEM63B, ST3GAL2, CYREN, BICD1, ZNF749, TP53RK, RHBDD2, SRGN, GPR85, CHPF2, GATM, PROX1, EPB41L4A, CD52, MUC19, ARHGAP20, ZNF568, ALS2CL, CALB2, YPEL2, GPR173, SCARB2, SMC2, FAT4, MYO3A, SYPL1, GNS, LENG8, TTC39B, CEMIP2, PDGFB, TRIM16, TMPPE, PNPLA8, SEPTIN1, ZNF385A, ACAD8, LTF, PDE4D, GABRE, IFRD1, CCDC85C, ELOVL5, ORAI2, PRRC2A, NAB2, MMP24, BCL7A, PAGE1, ETV6, ZFHX3, CRYBG3, B4GALNT3, FKBP11, PDE4A, IDH1, CALCOCO2, DYSF, MAML1, EXOC6B, PRG2, EPS8L1, ABI1, CACNA1D, MRTFA, P2RX7, ONECUT2, CKM, PLAGL2, SRCAP, B4GALNT1, ST8SIA4, CDC42BPB, NTN4, CCDC50, ASIC4, ADAMTSL4, GABRB2, IQSEC1, AK4, CHAC2, MRPL32, KCNC4, ARF5, IGSF3, PLPP3, LRATD1, IL1RAP, SLC9A3, ARFGAP3, SHROOM4, ATF7IP2, ODAD2, IGFBP4, ALDH1L1, THEMIS2, PLPP1, NXT2, BCHE, CABP4, SLC7A7, PSMC2, ZNF704, IFNGR2, KCNS3, PDIA4, MLH1, ALPK3, FRAS1, ADAMTS4, FASN, SND1, ABCB1, ASF1A, EDDM13, ANTXR2, PNKD, MICAL1, HOXB13, TMPRSS3, IGSF10, FOXO1, GLDC, SBDS, PRRG4, RBM38, DPEP2, SMAD3, SLC35E1, THBS4, TANC2, WSB1, SRSF10, PMAIP1, EGLN1, MTURN, IGF2BP1, KREMEN1, CHPT1, EMCN, IKZF4, CCDC69, SLCO2B1, DDHD1, NHSL1, ATP8B4, ING3, ITPRIP, UPB1, PDE1B, VPS37B, SH2D4A, ZNF266, HSPA13, GP6, MKRN1, GYS1, PKIG, PARVG, ACE, SCYL2, PYROXD1, AKT3, GPR158, RNF180, ABCG2, TDRD3, ARHGAP15, SPHK2, CD80, DUSP4, ADGRB3, SNPH, HOMER2, PTOV1, PCDH7, WNT5A, LGMN, SMAD6, DIRAS1, ABL2, BCL2, ARHGEF11, GP1BA, NR3C1, IKZF2, ANXA6, PDGFD, WDR49, ARRDC4, SELENOP, ARFGEF3, TNS1, CYCS, TRAF3IP2, VAMP7, RAB37, SMIM30, RFC2, ADGRL3, ZNF696, TMEM150B, BNC2, CNTN1, NBEAL2, MTF2, CYP2S1, KCTD12, ZNF22, SMARCAL1, FAXDC2, WDR88, PRSS12, DSC2, JUP, DLG4, TMEM38B, PERP, NCR3, SERPINH1, SYNGAP1, MIS12, TFEC, FAM131B, EFR3B, ACSL3, PTK7, CD69, KDM6B, KLF11, DENND2C, ZFPM1, CDC42, WDR4, LIMCH1, ASL, KLF10, CABIN1, RYR2, NAPG, IL33R, HSD3B7, DNAJB9, SLK, RNASE1, PM20D2, TRIM58, FIS1, ARHGAP12, CNKSR2, CFAP44, GVQW3, SCD5, ADAM20, MYCBP, RNF24, ANO2, C2CD2, DIS3L2, LONRF2, PTPN14, DAP, TNRC6C, PPARGC1B, NAV1, ADCK2, DCT, MED25, PTGER1, KIAA0930, IGFBP5, HSPA6, ACP6, SSH1, SMG9, RIPOR1, CXCR4, MPL, TMEM132A, CPNE1, DOCK2, CRY1, ITGA8, CCNO, LRIG1, SELENBP1, HTATIP2, DSP, BCL9, TGFB1, TSLP, FRMD6, TBX2, ARL6IP1, CSF1, ASB2, ZG16B, PTPRR, SEMA4B, POLR3H

Column: jciinsight-8-150368-s053.xlsx-Hypomethylated_probes_n_4_584-UCSC_RefGene_Name
Caption: Supplemental table 6
Genes (1334): ARL6IP5, GNG13, FBXO17, AHRR, FCGBP, CITED1, VOPP1, RORB, KCP, MAPK8IP1, SLC60A1, DOCK5, COPG2, LRRC56, SERPINA6, PYGO1, FBXL7, CHGB, SH2D7, MYO10, ZFP36L1, KCNIP1, FOXN3, RHEB, CLDN7, ZBED3, SLC2A10, SOX8, GALM, ELK3, RASGEF1C, HS3ST5, CECR2, DTX4, AP3B1, SLCO5A1, GPR150, ZNF790, PRTG, FRMD4A, SFRP4, MOXD1, GNA11, TUG1, IRS1, IQCH, PRAG1, CAMK4, UST, EBF3, SAXO5, PPARGC1A, SYNGR3, CA3, FER1L5, SHH, CHST7, ZDBF2, RXRA, LONRF2, PPP2CA, COBL, ARSF, SLC35A3, KIF26A, PADI3, FRMD1, BEGAIN, OTUD7B, ATP6V0C, POM121L2, DOC2B, ZNF695, OSTM1, DLX5, NIPSNAP3B, CTBS, TLR7, COL26A1, KCNG4, BICDL1, BSPRY, SCGB2A2, ARHGAP23, COMP, CACNG2, ZFP37, PFKFB3, GNG8, MCC, ADGRB1, FEZF2, EPHA4, FAAH, PRKCG, TJP3, REM1, NINJ2, ZNF93, NIPAL1, ING5, PSMD6, PTOV1, ADM2, ASAP1, ADAMTS15, AIM2, SLC25A17, ABCA8, EFNB1, NKX3-2, ANKRD46, CREB5, GABBR2, CENPV, LAMB4, GABRB1, MACROD1, MUL1, CDH6, TRHDE, KRT2, EFCAB12, CASP4, UNCX, MSI1, GALNT11, SLC41A1, C1R, LMF1, HBM, SSTR1, ATP8B3, GDF6, SMCR8, GTF2B, DHRS7C, HIBADH, IBTK, PLEKHG1, PPM1L, ASB15, WNT3, ARK2C, MAPK4, NAT16, MDFI, FGF10, CEP15, TREM1, CCDC39, CIMAP3, ZNF517, TXNRD1, APC, ZNF575, UACA, SOX18, SV2C, ACTR8, CREG1, COL23A1, CD300LB, KNDC1, SLC9B2, FNDC1, CALHM6, B4GALT5, CRIP3, KCNH3, CREB3L3, CDIN1, AAR2, POU3F2, LRRC26, BBS1, ICE1, NLK, LHX8, TMEM184A, ZFP69B, FBLN5, PLCG2, KIAA0930, GPR142, THY1, KCNQ1, SMARCC1, KRT79, LDLR, PATJ, F3, CLNK, MUC5B, PABPC5, TMEM270, ARHGAP20, OVOL1, SLC8B1, ESYT3, IRF8, SRRM3, CRIP2, VWF, OR1A1, FFAR3, ZNF630, ZNF317, ACSS3, TAF8, RPS6KL1, LRAT, ZSCAN21, MARCKS, NEGR1, TSPAN15, LRRTM4, ADRA1B, CD38, HMX2, RPL37A, PRDM2, THSD4, MRAP2, FAM20A, DMTN, ECHS1, TTBK1, ETV7, MTM1, PROSER2, ENDOG, KATNAL2, CSMD1, WDR72, TMEM185B, GAREM1, ZC3H18, RADIL, USP10, MYRIP, KCNA1, MED30, WWC3, WNT7B, NID2, FARP1, ZFR2, CCNO, ENTREP1, ZNF606, RBM33, PCNX2, ZIC2, SPATA4, CELF5, PPP1R14C, TMEM229A, NKD2, POGK, PDGFB, ISCA1, IGFBP7, ANKRD24, HTR6, LRP6, TMEM132E, HOXB8, RPP21, FAM20C, MATK, GJA4, IRS4, EIF3F, MYT1L, TBX18, LRIG1, SUCLA2, SLC46A1, TRABD2A, ADGRA1, MYBPC2, VAX1, ZNF423, ZNF831, RBP3, ZER1, IL1RAPL1, ACSBG2, ECHDC3, TSHZ3, USP47, GCM2, SYNPO, PAX4, PGF, NKX6-1, TDRD12, FGF9, NOB1, OPCML, CSRNP1, NOL4, COL14A1, SEMA5B, DUSP4, F10, ZFYVE28, CACNG1, MMP17, KRT76, TRABD, TMEM184B, GPX7, VAC14, PTGER4, COL1A1, TRIM15, MPP2, ETS1, SHISA2, ZSWIM5, CHRNB2, CEP135, SOCS3, PDS5B, SPON1, RBMX2, MTMR10, ABHD17C, FLRT2, CORIN, HOXD1, LMTK3, RBFOX3, PHLDA1, AHSG, WNT9A, SLC6A3, EN1, TMEM9B, ETV5, IFI27L2, CCL8, CX3CL1, DENND2B, CEBPD, TRAM2, SEMA5A, MIGA1, VWA3A, AGO1, JPH3, ACY3, DPYSL5, FGF4, KCNH5, PRKAG2, TRANK1, ZFP28, BCL2, HSPG2, ZNF738, HNRNPL, KCNJ12, ALDH7A1, BNIP3L, KLF4, UNC5A, TEKT4, QRFPR, FBXL14, NMUR1, COPZ2, FFAR4, PLD4, POU3F3, UBTD1, TAF7, SGPP1, GCFC2, RCAN2, LCN10, PLXNA4, MAEL, OTOF, FAM117B, PRPF40B, SDK1, CYP1B1, ACTG1, TBC1D8, MMP25, CDH16, NCS1, AHSP, HECW1, LUZP2, INSM2, SPNS2, SUV39H1, FOXO1, DPP10, NEFL, SLITRK5, MUC21, RAB32, CPNE3, ZNHIT3, NXPH3, GHR, VARS1, NALCN, MFAP3L, DNAH17, CRABP1, LPAR2, HAPLN1, LPIN3, GRTP1, CLINT1, HIRA, FRY, ZNF75A, MC1R, CHD5, DDX41, CPE, KRT222, MUCL3, ZNF350, TMC1, DDIT4L, CHST12, CALB1, MRTFA, CDHR1, CBFA2T2, PRICKLE1, UBE2B, KLRG2, C6orf141, FZD4, NCAN, RGS17, METTL5, METAP1, OXTR, TEX9, AFF4, TUSC2, ZNF446, NDUFB8, BEST2, SPTSSB, LHCGR, CHRM3, ZACN, CLDN11, CAVIN2, SLC16A14, ZNF532, DCAF12L1, JAKMIP3, PEX5L, TTYH3, MYO1E, ASIC2, SLC35F6, SPATA18, BCL7C, KLHL40, MCF2, LHFPL3, C1QTNF9, SLC31A2, SLC2A7, BRSK2, TNXB, SESN1, MAPK13, DUSP18, MYOM3, TXLNB, RAET1G, OR1G1, DNER, NLRC5, TMEFF2, SYT17, INHBB, BFSP2, BEAN1, IFITM5, FA2H, CYP4F3, BGN, CDS1, CRHR2, CARD11, HYI, PRR16, IL6, PNMA3, HSD17B12, SSH3, CRLF1, PM20D2, ZNF461, CPEB4, RNF222, SLC2A4, PCDH18, ABCA13, TFAP2B, LHX1, RFTN1, ZNF579, ZNF608, GSTO2, NTMT2, RYR3, H4C11, RBSN, DLGAP2, GPRC5C, NXN, HAPSTR1, NPR1, NEBL, SNTG2, EFCAB9, MAN2B2, ILDR2, ROBO1, CDO1, SEC11A, NEU1, AMZ1, DOC2A, TSPAN5, TRIM71, COL16A1, SHROOM2, HOXC13, GCA, IFI44L, DNAH3, ITPR3, CCDC63, ATP8A2, HSBP1, SLC10A4, SLC1A2, MFHAS1, SPX, NSG2, PNLIPRP1, DYNC1LI2, DBX1, SIX2, TCEAL2, GRAMD2A, ADAP1, FAM110D, GJD2, HEY2, ZNF263, TNR, MECOM, RPIA, NPBWR1, RHOU, IGDCC3, FBXO27, CES4A, FZD9, MMP2, PLD5, NPTX1, SLC45A3, IL13RA1, RBX1, RSPO3, EPHB1, RPS6KA2, DOK5, AHNAK, ADAMTS16, PTPRJ, SNRNP27, SPTBN1, PLXNC1, TMEM200B, GRB14, ADAMTS8, PALM3, ARHGDIG, PDZRN3, TENM2, CHD8, TACR2, XKR6, CD19, GGTA1, PGM2L1, TMEM54, COL4A2, KLF2, UXS1, CLMP, P4HA3, MEST, NEDD9, PTPN21, CDHR2, MXRA5, DTX1, GZMA, CLC, ZNF572, SH3RF3, ALG14, TMEM181, ADAM23, PI16, TNFRSF21, TOR3A, KIAA1671, NPY, ZNF253, ZNF85, TRIM44, FOXC2, NTNG2, RBM45, LRP1, PLA2G10, CIMIP6, NHS, ADCY4, TSPAN31, SLC47A1, OR2S2, SPEG, BLTP3A, COPG1, CATSPER4, CENPT, IDH3A, STX1B, THBS2, UTP3, CYP4V2, SCML4, NMT2, AJM1, GEMIN5, MTCL3, USP6NL, CIB2, GLI3, H3C8, SLN, E2F8, PDGFRL, NGFR, FANCE, ASCL3, PPP1R36, PLXNA1, B4GALNT4, UGT3A1, EFNB2, COG7, SOX3, PLIN5, FAM181B, KCTD18, LRATD1, PLEKHG4B, SLC2A13, VSTM2A, HS3ST6, RTN4RL1, C16orf78, GRIN2B, TASP1, MCF2L2, NPDC1, ZNF83, PRKAR2A, ANO9, GID4, PARD3, GAL3ST4, DISP1, IMPACT, ALS2CL, EGFLAM, FGFBP2, RALA, C8orf48, MAP2K4, HAPLN4, CSTF2, DCAF4L2, FBLIM1, GPC6, BDH2, C1QTNF4, IGDCC4, GPR101, FERD3L, TBC1D23, RAB11FIP3, DNAH9, PDZD7, RGS20, TTLL8, TPCN2, SH3BP4, KIF26B, PLPP4, MXD4, ZFP30, CDH22, TFAP2A, H4C16, RPN1, MKX, GDNF, ACAP1, LRRC8C, STMN3, FN3K, GALK1, NLRP4, SIRT5, GP5, TBR1, EDEM3, SP9, DOCK6, ZNF697, ETF1, NACC2, TMEM52, B3GNT7, CCDC175, FBXL16, PREP, EFNA3, ACTL8, FNTB, SSB, SYT8, SERPINB5, SNTB1, ATP2C2, SERPINB13, CD164L2, NALF1, TRPV3, ITGA9, VGLL3, YPEL2, SH2D3A, IL20, DDOST, FCRLB, BICC1, NPAS4, FHIP1A, UQCC6, WNT7A, SDC2, GABRD, MAFA, SLC5A7, MINDY3, GABRP, IL1RAPL2, FARSB, XKR8, SORCS2, RFLNA, ADCY1, IFNGR2, KLHL29, RAB11FIP4, OR5W2, C1QTNF8, C14orf132, AGBL3, PRICKLE2, FAT1, SFMBT2, CH25H, AGFG2, BMPR1B, CAV1, MAGEC1, SLC6A2, MRFAP1, GADD45A, MYEF2, PCSK9, RBM20, CHRD, GFPT2, TMEM185A, SYCE1L, NFIX, SCAND3, ZNF395, AR, LIN7B, SIX1, ONECUT3, SNX10, NFIC, DNAH5, HTR1B, REG1B, PRKCH, PHOX2B, ANXA4, SAMD11, GYG1, KLF7, SESN3, RAD21L1, COXFA4L2, UVSSA, MPHOSPH6, MPO, ZNF841, MOGAT1, ARR3, RTRAF, DLL1, ST8SIA5, TBC1D2, OR5A1, CUX2, ST3GAL2, TLR5, TYRP1, WNK1, NINL, TVP23A, RPL39L, TUBA3C, ALOX12B, EZHIP, CHSY3, MICB, LRFN3, CDR2L, KCNJ2, ASAH2B, MED21, ROR2, EGR4, QNG1, MCPH1, KISS1R, TOGARAM2, NTM, CAVIN1, EBF2, GRID1, EXOC6B, ABTB3, BIK, B4GALT7, B3GNT9, HNF1A, KLHL2, WIPF1, ZNF573, PLPBP, PRTN3, PARVA, CMIP, HOXA2, TRIB1, SHISA7, KIF21A, NUDT10, CHST15, PPFIA4, PKNOX2, ARID3C, RNPEP, ZNF536, TOM1L1, ZNRF1, CDH3, SCHIP1, PDGFRA, AOPEP, ANKRD34A, VSTM5, TASOR, ABHD3, PPFIBP2, CHCHD6, EIF3L, FARP2, PLEKHO1, LGALS7, CRISPLD1, RBM3, EPAS1, FGF19, ZNF7, PXDN, LZTFL1, ATOH8, GPHB5, ELL2, RAB12, SLC22A2, OSBPL6, TMEM167B, YEATS4, RAF1, RPH3AL, MAS1, AMIGO1, CCNJL, TASL, PCNX3, TMA16, OSBP2, KANSL2, BTNL3, UNC5C, MUC2, RSPH6A, PRSS12, SPEF1, GALNT18, AHCTF1, KRT5, ITGA8, BMP3, NEUROG2, GATA5, CFAP46, TMEM144, TBC1D13, PPP1R42, EFNA5, ZNF442, PCDHB6, NHSL2, EFNA2, CELSR1, CBLL2, BRINP2, NCCRP1, HLX, PTF1A, GSG1L, GMCL2, CCL22, PHF13, OPN3, FOXL2NB, POLE4, SYCE3, SNRPF, GP1BA, GALNT9, SLC1A7, CNNM4, NTSR2, BATF3, PGLYRP2, BHLHE22, KCNS3, CPNE4, KIF1A, ARHGEF16, TJP2, C12orf76, AQP1, DNASE2, FZD8, MAGED1, IL17RD, PNMA8B, PPM1E, NEURL1, LGI3, UBLCP1, GJB5, GRIP2, SARM1, SYT5, PDE1C, GRM6, KIF3C, RORA, SLC9A3, SRSF3, KANSL1L, SAMD5, LPP, KCNN1, F12, ANK2, CAMKV, OTX1, MYRF, EMC3, RFX1, CHRNA7, FAM24A, DYNLRB2, VIPR2, RSBN1, VPS26C, ZC3HAV1L, TMEM140, SIDT1, GREM1, CCNL1, COL9A2, RNF217, ARRDC5, ISL1, KCNIP3, GALNT14, TWIST1, SLC16A2, EMX1, STOML1, ACTN2, SLIT3, ALCAM, RTCB, CCM2L, SHF, CCL13, KRT7, HTR1D, SULT2B1, USE1, ALDH1A1, NKX2-2, NHLRC1, NOL11, CFAP58, IRX3, PGPEP1, ARX, MTNR1A, HMGN1, KRT9, MMP15, KIF12, KRT73, MAPK15, PCGF5, CLIP3, CALN1, PAX6, ZXDB, PTCHD1, ABCA1, SCNN1G, TCF7L1, FGF16, CCSER2, EML6, SLC38A2, FAM124A, LHX4, TEAD1, PKD2L1, PGAP1, ASTL, GIPR, DPYD, SVEP1, CD72, LGI2, FNIP2, CEP112, SOAT2, LYPD6, MYL6B, CYP27B1, GAS7, HIP1R, ERI1, ID3, SLC35F3, ACER3, NRXN3, BTBD17, IRAK2, WNT9B, SACS, ERICH6B, GRIN3A, PDZD4, RESP18, C11orf71, GPR45, TTC9B, KIF7, NDUFC1, STPG3, PPP1R3C, ATG14, PRKCA, CEMIP, SPEM2, ZNF629, GNG7, ACTL6B, FBN2, THBD, ARAP2, ZDHHC22, BBOX1, TLL1, COL5A1, SOX1, LGALS7B, HOXA7, KCNN2, RNF220, A4GALT, MGMT, POC5, CAMTA1, ARHGEF26, ANO3, ADGRB2, FSCN1, ZNF285, B4GALNT3, TNK1, WHRN, ADAMTS10, ZCCHC8, SLC6A7, IGSF22, ARMC3, CRYBB3, GSC, CACNA1E, TSPEAR, RIIAD1, C3, TOP3B, CYP39A1, HCN1, ZNF559, TOPBP1, SLC9A5, PRKCE, GBF1, BICDL2, PLXNA2, FUCA1, CRACR2B, C2CD4C, ATP10D, SLC34A2, OCA2, OR2A5, NEUROD2, ARNT2, POU2AF3, CCDC40, VSTM2L, COLEC12, R3HCC1, CD177, HMCN1, GADL1, ADCY8, SCGB3A1, DNAH2, SEMA4A, MYO7B, MC5R, RASGEF1A, MARCKSL1, OR51I2, RASGEF1B, SLC16A12, HCN2, ATIC, ADAMTS12, PLXDC1, MN1, DAAM2, FANCM, IGF2R, ASB2, TLCD5, BAIAP3, TMSB15A, ZNF599, ZNF528, RUFY3, CCN2, STK33, NFE2L3, PHACTR1, ADGRD1, NALF2, OTOP2, LHX9, COL19A1, SCUBE1, SLC7A2, ACTR5, CIAO3, GGNBP2, ATRNL1, RBM47, IL17F, MEGF10, ZFHX3, OR10H1, EFCC1, HFE, LMX1A, MICA, C1QL2, TGM6, ATP6V1B1, SCN8A, PLA2G4E, COL7A1, SOX21, EBF1, ZNF808, TLE4, MYOD1, MEGF6, CPXM2, HS6ST3, SLFN13, NMRK2, GPR161, TUBB6, WNT6, NOS2, SRSF7, VSX2, DPYSL4, MYL10, EXOC3L4, FOXB1, IGSF21, NXPH1, NMNAT3, TRIM62, UPK2, ANKRD33B, NAV2, SCARB2, SCRT1, TRIM47, RILPL1, OLFML2A, ATP10A, SASH1, ELFN2, KSR2, PAX5, SEMA3C, STX6, FGF12, NTN1, PBK, EPG5, KCND2, KLHL38, CHERP, DPPA3, DIP2C, TIPE3, SOX5, NUBPL, ZBTB8A, VAX2, TOP2A, ST3GAL5, GAL3ST2, ZDHHC11, SWAP70, RBM8A, ADARB2, ATOH1, CIITA, POU5F1B, OR6C65, TK2, PAPPA, CCND1, HBP1, AMOTL1, RAB40AL, PAPLN, FAM171A1, IFNL1, TBX21, ISM1, GPAA1, SFT2D2, ESRRB, NPPC, DAB2IP, CSMD2, NTSR1, KRTAP2-1, LGR5, LMNTD2, MYO15A, ANKS1B, FGF20, IAH1, UGT8

Column: jciinsight-8-150368-s053.xlsx-Hypermethylated_probes_n_7_960-UCSC_RefGene_Name
Caption: Supplemental table 6
Genes (1810): COL5A2, B3GNT3, TMEM216, TNR, LOXL1, SATB1, NOD2, PRKAG3, ACTR10, GPC4, ARAP1, COPZ1, OR10K2, THEM6, RND3, OR8H1, LRRFIP1, HOXB13, REEP2, ZNF704, EPX, ATF3, MPP7, AK9, CBARP, DBX1, THBD, PRDM12, PIWIL1, ARHGAP12, TMEM215, ATXN7L1, ADCY7, ACTL9, ARL4C, VNN2, SSTR3, DIRAS1, SRCIN1, DGKK, MYBPC3, SMIM20, MOXD1, MYOM2, GPR149, ALOX12B, ADAR, DLGAP2, OTOP2, GUCY2D, MUC2, NAT16, CELF5, ACADS, GAL3ST4, ZNF528, ARF5, CXCL13, TMEM132C, ZNF862, SALL1, TRIM9, GREM1, CENPW, TNN, CLEC11A, IGSF22, ELFN2, LMAN1L, PPM1L, WDR86, ESPN, ZNHIT3, NAPG, TEX101, EAF2, RNF222, RBFOX3, TRIM61, DTX1, TM6SF2, RIN1, DNAH3, RGMB, OSM, VAMP3, IL36G, ACOT7, TMEM132D, NKX6-1, GPR101, BTNL2, EMID1, SLIT3, C5AR2, NXN, ZNF79, TMEM38A, SCPEP1, ARFGEF3, ST6GALNAC1, SLC9A1, SLC52A3, FADS1, TRPS1, IGFBP6, HOXD9, TREML1, IPO11, SPINK7, DOCK6, CACNA1B, ZMYM1, HNRNPH1, TENM2, FBXW9, NOAZFP, OR2G6, GTPBP4, C1QTNF8, TMEM175, RARRES2, BICDL2, CYTIP, ZNF521, TCP11L2, AIFM2, ZFYVE28, UBE2E2, GNA12, SH3PXD2A, SQOR, DAB2IP, CFAP46, LYZL4, ARRDC1, ANK1, MAGEA4, EIF5A2, MCU, FGF19, NCK1, SLC16A12, TNS4, FAM171A2, RUVBL1, FAM20C, GALNT18, HSD11B2, TRIM50, ZNF229, FAM124A, WSCD1, ACTL6B, MSX1, NUAK2, FAM110B, TBCD, POU3F2, TPM3, NOTCH4, SFRP2, EPHA10, PRKCH, CT45A1, RASA3, KRT4, EHF, GPR37L1, TRAM1, EP400, AP1S3, PKNOX2, TBX15, PLEKHA6, MOS, GSG1L, C15orf61, CCDC152, HOXA2, ADAM19, CUX2, RBBP8NL, KLHL36, CHRNA2, OR13C8, SPIDR, FAM53B, LDLRAP1, SHC3, PPP1R3F, TMTC2, NDUFS8, LUZP2, KCNG4, SASH3, TUBB2A, DAB1, ESAM, DSG1, SPINK1, FOXF2, PLPPR3, GPX6, STX8, GXYLT2, LAMP5, BICDL1, OCA2, ODAD2, CWC25, CEMIP, ZGLP1, NPHS2, CHP2, WNT7A, CLMB, HECW2, GATAD2B, THY1, ZC3H3, BTC, HS6ST1, ARMH1, DKK1, AHNAK, MBD3, GDF11, COL4A1, TMPRSS6, MYRIP, OR10T2, PTPRE, KLHL25, ST6GALNAC5, CLDN18, JAKMIP3, ATRNL1, NLRP4, SHROOM3, ZNF559, GDF7, HDAC4, PLCL1, SLC6A5, RSPO2, SRGAP1, GRIN3A, TTLL8, KRT27, MTTP, MGMT, GCKR, SYNJ2, PDE7B, ARMH4, TP73, PHYHIPL, SLC4A9, SHISA6, LCN2, RAMP3, CREB3L3, PTPRG, TAS1R3, SDK2, PCDH7, C5orf52, ACTG2, GAS2L2, WNT16, ENDOD1, PRTN3, SHROOM2, ALDH7A1, LRRN4, OLIG3, STC2, CD160, TBC1D8, KCNQ1, LIMD2, NKX2-8, ADCY9, WDR49, DGKI, MTCL3, SFMBT2, EXTL1, KIF1A, TECPR1, PDX1, FCRL5, ITGB7, SLC41A1, GSTO2, PRKRIP1, MNS1, COL9A3, ENPP6, CYP1B1, KCTD6, CACNG8, GASK1A, DISP3, TECPR2, TRMT9B, TEX36, CD300A, SELENBP1, LDOC1, ZFP64, PAPLN, HCN1, STBD1, CALHM6, TENT5A, PABPC1L, SELENOV, LYL1, TMEM35A, GALNT9, OR52B6, VOPP1, FAM50A, BSND, KRTAP4-4, SACS, ADGRA1, SCAMP2, VWA5B1, SEMA5B, ULK1, VXN, FGF3, ALLC, SLC35B4, STMN4, SCNN1A, TENT5C, CXCR5, SLC17A7, CFD, HECW1, B4GALNT3, DENND2A, QRFP, KAZALD1, NRG1, AIRIM, LEAP2, COL24A1, AKAP6, ATP4A, TECR, GPR148, ASPG, GP5, TLCD3B, IGDCC3, BNIP5, ALOX15, ADAMTS1, ASB18, PLA2G15, HMCN1, CNPY3, SFSWAP, PRICKLE1, MAGEC2, ERMN, GSDMC, THSD7A, EDNRB, NYAP1, RARA, GRID2, MAPRE3, STIM1, ADAMTS7, RGSL1, CSDC2, TBX2, PPCDC, OBI1, PNOC, PCSK1, GABRB1, FREM2, HELB, B3GLCT, NUP210, DNAI2, ACOXL, ZFP42, AVIL, NPY, IL2RB, KCNG2, EGR3, CXCL8, CTNND2, PRR14, HBZ, MMP24, TTLL10, RBPJL, MRGPRE, SH3TC2, DEFA5, GDF15, TCEA3, RP1, ST6GALNAC3, ZNF582, RUFY3, SLC6A18, ABRA, DOK5, MMP26, ATCAY, CLOCK, TLN2, RLN3, TRIM63, RNF152, C6orf15, HAUS7, MOB3A, SLC2A9, AKAP8L, ECE2, TEAD1, TRHDE, SPATA31H1, HLA-G, PARD6G, HHIPL2, NWD1, HAPLN1, ZNF91, TSSC4, CHADL, PCDHB4, SEMA3E, LMF1, TAAR6, DENND2B, ZBBX, CLNK, CPAMD8, RBMS2, ARHGEF26, GLT8D2, SYNGR3, FLG2, PKN1, AMTN, VASH1, OR4N4, SCN11A, ZBTB8B, ADAMTS9, OLR1, GIPR, TRPM5, GAS2, CNTNAP2, CDK19, TLDC2, PCSK9, CHODL, SDK1, FOXJ2, HERC5, IDO2, LGR5, ZFHX4, ACTL7B, CNN3, HIC1, TSLP, SOD3, WNT3A, APOC2, RGS14, CACNG3, GLI3, MMP21, PPP1R13B, SGPP2, AK8, CGNL1, USP43, RETREG2, IFITM1, PACS1, FLRT2, TIAM2, FRMD5, CFHR4, UCP1, ALOX5, KRT15, SERPINA12, ZNF177, TIGIT, RTP4, SLC35F3, EPAS1, PKIB, TRPM1, RAB11FIP4, CACNA1F, RTBDN, IRAK2, AMZ1, ZNF428, NKD1, CDC42EP3, GRK5, RAMP1, ACAP1, GALNTL6, PAGE3, PLAAT4, PIGM, SEMA6B, TKTL2, FCGR2C, MYO1C, SLC16A14, ALKAL2, XKR5, SIAH3, ZNF878, STK32C, EHMT1, ZNF215, MDH1B, LRG1, PLA2G2D, MAP3K9, STYK1, APBA1, KDM4B, FOXF1, DISP2, SMIM14, GSC, NHSL2, PARP12, SFRP1, FOXA1, ADGRA3, OLFM4, MCHR1, NNMT, JAKMIP2, RIPK3, WAS, SLC30A10, NKX2-2, KIAA0319L, IL31RA, KIF26A, RAB26, UNC5A, RILP, SNTG1, KRTAP24-1, INHBC, AGMAT, FAT3, GALR2, ST18, DHRS7B, DUSP9, ADGRB3, OLFM3, TPSG1, BEAN1, XXYLT1, CBLN2, DHDH, KLHL26, LMOD1, RASAL1, CYLC2, ZCWPW2, KBTBD11, QTGAL, KRT20, FHL3, PLA2G3, DDC, SLC6A3, CCDC170, UCK2, PAPPA2, TMEM117, XKR4, MKRN3, TAAR5, SHISAL2B, PLK2, SMYD5, DOCK4, ZNF445, MT3, MEGF11, SYT17, KCNK13, CDH16, ADGRL3, MKX, UTF1, GPR176, PAGR1, SRY, WWOX, GPC5, CRACDL, GKN1, CLMN, ZNF329, ACSF2, PMP22, MRPS35, HPR, UNC5C, ZNF703, PRKCG, SHC2, NALF1, SAMD11, ASPHD2, TMEM42, DLL1, PGPEP1, AIRE, CFAP47, CFAP299, ISL1, CPA3, CACNG7, CDH4, SLITRK3, TMEM245, B3GALT4, CHST1, ZSWIM5, PKD1L1, SLC1A2, ESPNL, WNT5B, ZNF496, DYNLT5, LPAR4, SEPHS2, PAX4, TGFBI, FBXL16, PCGF3, C1QTNF2, TTLL11, ETF1, ANKRD24, CCR7, ARHGEF3, LIPJ, TEKT5, CCN1, CACNA2D1, NAPSA, NXPH2, SNED1, TBATA, MAPK4, ERI3, KIF18B, KATNAL2, GPR132, CCDC89, TRERF1, TSC22D2, POU3F3, TMEM161A, AARD, PRKD1, SHISA2, DNAH17, SHANK2, GPR84, ARHGAP44, UBTD2, TXNRD2, ARNT2, TCHH, MYT1, FAAH, CRISPLD2, HLA-DQB2, TUBB3, COL4A2, KNDC1, NECAB2, SIK3, PTGR3, MSC, DSG2, KLF5, SOX8, NIPSNAP1, PPIC, PEBP4, ABI3BP, PRDM8, AACS, SLFN12L, FOXC2, MAGEC1, EBF1, CCDC97, TAF7, ZNF296, BDKRB2, SIN3B, CCDC160, DCAF5, PLEKHG7, DAO, MSGN1, TMEM270, CORO1A, ATP8B4, MVB12B, GALNT8, FRZB, NMUR2, FAT1, IRF8, KDM5B, MGAT4C, TNFAIP8, SOCS1, KCNN3, ADAP1, TMEM150C, STK40, FRMD6, RPS6KA2, MYO1E, CAV1, SLC45A1, SPMAP1, PDZK1, TPM4, ETV3L, ACP4, PLA2G5, ZNF618, GRID2IP, PNPLA8, COLEC10, OR13F1, OR10X1, SOX14, BRINP3, ADCY8, MYT1L, SLPI, VSTM2L, MRGPRX4, TMEM41A, MAGI2, TRIM2, SHB, BLMH, GNG2, ADGRL4, ZMIZ1, FBN3, KHDRBS2, RPSA2, AGXT, RALGPS1, SHISA9, TRIP12, NAA40, FOXN3, ZBTB12, ANKRD52, TRPM2, STX11, PRKCE, ITGAE, ESRRG, KCNG1, CXADR, SRPX2, TRAF3IP3, GLP2R, CEBPG, CDADC1, TAFA2, RXRA, BTBD8, GPR158, POU2F2, NEUROD4, IL1R1, SBK1, CCDC85A, RASSF2, SLC7A14, PCED1B, HLX, ARSL, AMOTL2, NANOS2, EFR3B, FABP6, ZNF442, BIN3, JAM3, TUBGCP2, SRF, IQGAP3, C14orf180, HAS3, VGF, WDR45B, CBFA2T3, HNF1A, ABTB3, GDF2, CSNK1G2, KIAA1210, ACTN3, PTGIR, GRB14, SLC12A7, OPN1LW, MROH6, SLCO3A1, LAMC1, TTLL5, MAL2, ASAP1, FABP7, LOX, DKK2, RASL10B, NPAS2, TGOLN2, SLC22A8, EMP2, NOVA2, ATP4B, TLR2, NDNF, CCDC146, NAALADL2, ETNK2, IGLON5, OBSL1, FGF9, TMTC1, OPRPN, NLGN1, HRK, TOX, ALOX12, ALDH2, EPHA6, ZFP3, NTNG2, MEX3A, TMC3, COMP, PRMT8, MAP1B, WNK4, THBS4, GPR50, SELPLG, SLC44A4, SULT4A1, CACNA1E, BCDIN3D, UVRAG, CEND1, SPINK13, ANO8, TMEM243, TSPAN8, AOPEP, SF3B4, MYO5B, LPAR2, IDO1, NIPAL4, CEL, PAX7, SNX31, ZBTB38, SPTBN5, PSD3, KCNV1, SMCP, CLDN1, DNAH7, PAWR, RGL1, PFKM, CUL5, SPMIP10, RNASE12, UNC13A, TNXB, GABRR3, NAV1, ADGRD1, AGBL1, RBP5, ENC1, NXPH1, LRRC66, IRX3, OR51G1, COL15A1, VWA7, ZNF514, UGGT2, TRIM26, LRRC30, WFDC2, NEURL3, TRIM42, MEF2D, RPA3, CNTNAP1, DUSP14, LRMDA, ZNF17, GPR31, ZFP2, SMAD3, CYP11B2, SRRM3, SERPINA5, ULK4, PEBP1, TMC1, MYADM, PRR35, PXDC1, SUGCT, LOXHD1, BCL6, PAX9, FOXI3, ARHGEF10, TRIP6, ACVR2A, NRL, RPGRIP1, URAD, CDX2, MAP3K6, CFAP144, MEIOC, SAMD12, BCAN, TBC1D16, SDC2, DCAF12L1, HMG20B, PXDN, OR10H4, CBS, CCND2, DENND1C, TNFRSF10C, LIMS2, VPS4A, TLCD4, FOXO1, SNX13, CARTPT, NTF3, CRYL1, SOX3, SUPT4H1, CACNA2D3, CTPS1, DNAH11, TMEM181, TMEM154, CSMD1, ASXL3, FAM50B, ZNF608, EDARADD, PTCHD4, PADI1, LGALSL, MAN1C1, RAD18, FOXN4, NID2, ELOVL4, CDH11, KCNJ8, RAET1L, MYO3A, PLCD4, POPDC3, TTLL3, C1QTNF9B, MECOM, AHRR, NRK, SYT7, TP53RK, ARHGAP27, RAB9B, ASB5, PIP5K1C, TES, PLEKHG3, CA4, GATAD2A, KDR, EPHB4, AHSG, STOX2, PROZ, COL19A1, PCDHB3, WASF3, PLD6, CRYBB1, SPATS1, TSPAN32, MGAT4A, DEDD2, ADCK5, PRUNE2, FAAP20, OR6K6, YIPF4, LSG1, STUM, LRRN1, DCDC2, IDH2, MYO16, XKR6, VSNL1, F9, GNL1, PGLYRP2, OR6Y1, IGFLR1, RIN3, ADGRB1, LPP, MRTFB, ZNF713, EBF2, SLC7A5, NPM3, KXD1, SCARA5, SLC27A1, HMX3, ATP8A2, HK3, ZNF469, OR2T10, TBXT, SLC35F1, ANO9, FOXK1, RAB11FIP5, DTX3, PTGIS, PGCKA1, HTR3C, GATA4, BIK, BAIAP2L1, FZD10, CSRNP3, FRMD4A, ADAM7, COX19, RPL22L1, HSPA2, RCOR1, VIPR2, MCF2L, BGLAP, MAMDC2, GLI2, GRTP1, LRP1, SLC19A2, BMPER, KCTD16, HCN2, CPLX1, FCSK, VIM, RTN4RL2, NMBR, ADH1C, ZNRF3, TBX6, DPPA2, ZNF568, GALNT13, C7orf57, SIX6, TUBB2B, XDH, CRYBG3, FNDC4, RXFP4, B4GALNT4, TCN1, GLIS2, SYNGR2, DLG5, DGKA, ECEL1, TMEM179, NPBWR2, LRRK1, SETBP1, WNT3, OXGR1, VWA2, PHF23, ADARB2, PLD4, SH2D4A, CDH1, TBC1D10C, GALNT17, PTPN14, DENND11, LRATD1, CKB, MC5R, ADCYAP1R1, CBY2, ZNF83, DDIT4L, DNER, INPP5A, TBL2, ADAMTSL3, CDH3, SLC25A24, ZNF517, SFTPC, CD1C, DPYSL5, ILDR1, DENND3, DIAPH2, ZNF804B, ZNFX1, PTCHD3, EIF2B2, CHGA, NEGR1, ARSD, TECTB, TAAR2, FSCN1, FHAD1, CALCB, CPNE4, ADAMTS20, PTGDR, INSM1, CFAP20DC, ZNF75D, MSRB2, PDZRN4, LINGO3, FGR, LRIG1, MCEMP1, GREB1, NACC2, CCN2, ATP13A5, SLC6A1, OR13C4, C1QL1, RPH3AL, CD19, DLX5, ADAMTS12, NFIX, APCDD1L, ZNF423, CBR1, OR5AU1, ZNF516, PPP2R2C, ZNF518A, IKZF4, LYPD6B, IER5, GRIN2D, HLA-DMB, PAX5, OR51A2, ABCA5, CABP7, SNX29, FAM181B, ARX, ZDHHC1, GC, PIEZO1, HTR1A, CCK, LAMC3, PDGFRB, PLXNA3, GPR39, IL13RA2, CHRD, FLG, CARD18, COL23A1, GRK7, GPRC5B, DAD1, NDUFS4, RPTN, TAAR9, CMYA5, ECRG4, HMSD, SCN9A, RIT2, METTL22, C4orf17, TLR3, BCAT1, ABCA3, HTRA1, AP3B2, CYP4F22, NAPRT, BCAR3, KIF5C, NEUROG3, SV2C, CASKIN1, CIMIP2C, CREB5, RNF166, GCG, ZDHHC12, MMP7, MAML2, FMN2, PTK6, TNFRSF8, NTMT2, FKBP5, DENND5B, CALML5, PIP4K2A, SNN, AGPAT3, NME5, ST3GAL6, SEMA3G, FAM78B, GALNT5, BRSK2, MUCL1, ZHX2, NIPAL1, NKAIN3, CPLX2, PRR16, ANKRD34C, SH3BP2, TTLL4, STMN2, TCEAL2, SH3PXD2B, SCAND3, CATSPER1, LYPD6, RTL6, LRP5, SCARB2, CD180, CTNNAL1, CPNE5, SIGLEC12, CHST13, PYY, SDC3, KIAA1614, MYOZ2, METRN, CFAP96, TEX13B, JPH3, TLE4, TSC22D4, LRRC49, SERPINI2, PLXNC1, LRGUK, SORCS2, FNDC11, ZNF232, OR10G2, MAP3K7CL, TWIST1, PGGHG, CLSTN2, SCOC, CDH22, CCSER1, SIGLEC14, FLOT2, STPG2, KCNQ3, CYRIA, DNAH5, VGLL4, DHTKD1, PDGFRA, RHCG, OR9Q2, GJD2, CHRNA9, KATNB1, CCDC85C, PARD3, ZNF90, BPIFC, GRID1, TPGS1, MMP20, C1orf159, TTLL12, FCRLA, CELSR1, PPP1R14A, IFNG, C19orf18, OR14J1, SH3RF3, TMEM109, PRKAG2, CELF2, TFAP4, HERPUD2, MUC6, ALCAM, BOC, ETV7, GPIHBP1, NKAP, HS3ST1, PPL, TUT7, COL6A6, ITPKA, CXCL2, SKIDA1, VPS52, VSTM2A, LSAMP, RFLNA, NOL4, MEFV, PRAG1, HHIP, KDM6B, SCGB3A2, GFRA3, SLC44A2, CRADD, PERP, KRABD3, ACSS1, SLC13A4, OR2B11, IL17REL, CDAN1, CD53, HRNR, EDAR, JMJD8, RTN4RL1, CHRNA7, SPATA18, CNOT12, CTSZ, GABRD, CASR, ST3GAL2, H2BC5, TANC2, WDR70, MBTPS1, EVX1, PRG2, SEMA6A, SLC35F2, JAM2, GP9, HEATR5B, GALNT14, HDGFL1, RYR2, PDP2, WFDC3, SH3TC1, PPP5C, IQSEC1, CCNT1, B3GNT6, TTC33, MPP2, PIMREG, GNG7, IFT172, ZFP69B, TRIM29, CDK14, ADM2, CFHR1, GRIP2, TNFSF11, GSAP, PLEKHF2, TMEM40, LRP1B, B9D1, FAM167A, REST, PSMB2, ZNF432, KLHL40, PARM1, ATP10A, EPHA7, P3H2, RORA, OR1S1, DNAH2, EGR4, TLE2, LRRC4C, TCEAL6, HSPA9, RFFL, COL6A1, ADH1B, PPP2R3A, ZIC4, DECR2, RAB8B, ITPRIP, RAB3IL1, CDH8, PRSS1, RETNLB, FILIP1, ARHGAP22, MAPK8IP2, PKN3, CAPZB, TLL2, PCDHB16, SLC2A1, ONECUT1, KIF6, USP39, HLA-DPA1, DNAAF1, MAGEB10, CCDC88B, LMX1B, CCL26, SERHL2, CARD11, A4GALT, CAMTA1, ZNF385D, ERC2, ARK2C, IBTK, NKX3-1, PPP1R2C, BMERB1, FGF10, CDC42EP4, IL1B, PLA1A, SCML2, TEP1, MAP2K6, GNAL, FAM162B, SLC25A2, ZC3H12D, ZFYVE1, TGM6, MARK4, ZNF19, CKAP4, OTX2, WNT5A, PATL1, ZSWIM4, ECE1, SOX7, GNG12, EPHA8, BAHCC1, SMR3B, ALX1, OPCML, GALNT3, GABRP, IGF2R, FBXO39, SLC5A8, MON1B, CDH15, MAP2, KCNB1, MAJIN, TEKT1, ZC3H11D, RIPOR3, GP1BA, RETREG1, CIMAP3, FNDC1, WDFY4, VAT1L, MARK1, MAP1S, ADCY3, SLC9A3, CNTNAP5, C2orf72, IRF2BPL, CCND1, PLVAP, NTHL1, COLEC12, MNT, CD48, CDHR2, ZNF497, UTS2B, ARIH2, EN2, CRYBB2, SRRM4, ARID3A, DPYSL4, SHISA3, LPCAT1, CASP12, GALR1, JPH2, ECI1, COPZ2, SEMA4B, LHFPL7, GJC2, TSNARE1, PPM1F, NXPH4, STS, SLC25A31, MEGF6, SH3GL1, CHST6, FAM20A, HDAC1, CCNY, CDH13, OR52R1, ZG16B, PPP1R26, SLMAP, ABTB2, ZNRF1, DPYS, SLCO1B1, ANKK1, RAB40B, EBF3, PTPRR, ROR2, RBM44, DIP2C, PARP15, TTC23L, HKDC1, SCHIP1, PTPN21, SPATA16, ELFN1, MSX2, CCDC74B, ICAM1, FAM131C, OTOL1, CRIP3, AXIN2, TIGD3, PLXDC2, ZIC1, FADD, LVRN, GALNS, GABRQ, C10orf67, FFAR2, NECAB1, AIP, PBX1, PCSK4, EXT1, HPDL, CTDSP2, ZNF697, CAMK2N1, CETP, KCNS3, RADIL, BNC2, BMP7, SNX12, METRNL, RCSD1, RCAN2, TLX3, ISL2, HS3ST6, RASGRF2, CABP5, TTC29, LAYN, SLC8A1, CYP2W1, PCDHB5, ARHGAP45, APCDD1, ADCY5, AHCTF1, IFT38, SORT1, DEFB113, RIMBP2, C3orf52, ITPR3, LAPTM5, LOXL4, PLXND1, STX7, ZIC5, CALM2, HSPA12A, ZNF607, SPEG, VAX2, ZNF782, KCNT1, DUSP22, CYP26B1, ANTXR1, CABLES2, SLC2A8, TNS3, CNNM1, ZNF555, CD248, RDH5, NAV2, LCN8, ONECUT3, MYORG, SDCCAG8, GSC2, CD81, RUBCNL, SGCG, POMT2, JCAD, PEAK3, NOM1, CHSY1, TMLHE, POC5, LARGE2, ANO2, TPCN2, SH3BP4, AOX1, FBN2, NKX1-2, OR6P1, NCAM2, IQCH, ZNF391, GALNT15, DNAJC11, EMILIN2, PRPS1L1, EFNB2, ODAD4, SH2B2, ADSS1, DHRS13, LHFPL1, ARG2, PLCH2, NEK10, RTP1, ADIPOQ, SVIL, ESRRB, ADAM23, OR13C3, NINJ1, MXD4, GNA11, HSD17B12, LTN1, IDUA, CD9, PFKFB3, DNTTIP2, BAIAP3, CCER1, OLFM2, BRAT1, KIF26B, LTBP2, TAS2R40, COL27A1, RAD54L2, CEP15, BET1, CCR8, MTARC1, STK11IP, FARSA, TNFSF18, PIWIL3, NEUROD2, TRIM44, SHISA7, KIAA1549L, AGK, ARHGEF16, AGRN, FSTL4, ZFPM1, PSD2, SIRT6, RASGEF1C, SPON1, CA5A, ANGEL2, PKHD1L1, TTR, TJP3, CFHR5, GRM8, CHST2, SLITRK4, ASCL2, ABLIM3, TRIM56, ARL11, TEAD2, TTC12, GLTPD2, TNFRSF13B, EPHB3, FAT4, OR5B21, MISP, EHBP1L1
